Source: Rummagene, which extracts columns of genes from supplementary tables. Genes are given as human symbols even where the study used another organism, and not in the table's order.

Genes (6): AR, CYP3A4, CYP3A43, CYP3A5, ESR1, SRD5A2
Column: v1.xml-Table_2-Unnamed_0

Paper: PMC3111844
